Paper: PMC6495951
Source: Rummagene, which extracts columns of genes from supplementary tables. Genes are given as human symbols even where the study used another organism, and not in the table's order.

Column: CPR-52-e12544.nxml--Genes
Caption: used to detect each gene in the TGF‐β super family are listed in Table **1**  Sequences of primer pairs of housekeeping and TGF‐β super family genes in chondrocytes for qPCRGAPDHTGFβ1TGFβ2TGFβ3BMP1BMP2BMP3BMP3bBMP4BMP5BMP6BMP7BMP8aBMP8bBMP9BMP10BMP11BMP12BMP13BMP14BMP15GDF1GDF3GDF8GDF9GDF15InhibinαInhibinβNodal
Genes (20): BMP2 BMP10 BMP4 GDF1 GDF11 GDF9 GDF7 GAPDH GDF15 BMP7 BMP3 GDF6 BMP6 GDF5 BMP5 BMP15 MSTN GDF2 BMP1 GDF3
